Paper: PMC5986168
Gene lists read by software from the paper's tables and supplementary files (Rummagene). Names were converted to human gene symbols, whatever the organism studied; row order is not kept.

Column: main.nxml--Subject_ID
Caption: raw SSI score, and cluster contributions for the PWS included in the ICA/ERSP analysis. **Table 2**  Demographics and cluster contributions for TFS submitted to neural analysisC1C2C3C4C5C6C7C8C9C10C11C12C13C14C15C16C17C18C19C20C21C22C23C24
Genes (13): C2, C7, BBS9, C3, C4A, PLAC8, SUPT20H, C12orf57, NUCLEOLIN, C9, TBL1XR1, C6, C5
